Source: Rummagene, which extracts columns of genes from supplementary tables. Genes are given as human symbols even where the study used another organism, and not in the table's order.

Genes (6): ATL3 EMP1 MTSS1 PTPRZ1 S100B TPT1
Column: main.nxml--Transition_Genes
Caption: TPT1 have a TF-binding site for YY1 (Stelzer et al., 2016; GeneCards, 2021) (see **Table 3**)  Interactions between transition genes and transcription factors identified in network analysisATL3MTSS1EMP1TPT1PTPRZ1S100B

Paper: PMC9036113
